Paper: PMC10104878 (part 40 of 99)
Source: Rummagene, which extracts columns of genes from supplementary tables. Genes are given as human symbols even where the study used another organism, and not in the table's order.

Column: 41419_2023_5788_MOESM3_ESM.txt--Unnamed_173
Caption: on five independent GBM expression datasets for all the human TFs [33] (Supplementary Table **S2**)  Supplementary Table S2
Genes (723): PXN PCED1A EPN3 LRRTM2 STYX THOC5 FAAH OTUD5 GPR50 APOL5 FUT2 CDK5R1 CEP68 PTCHD1 CHTOP ERBB4 ELMO3 KLK13 AP3D1 SBK1 GORAB TFDP1 QTRT2 ISG20 ZBTB40 GPATCH8 DNAAF4 CPSF1 OSBPL3 ZNF594 KLHDC7A CMYA5 REST LYZL4 SLITRK1 ASPNAT PFKFB4 USP29 ASAH1 RAB3IL1 YIPF6 APC2 PM20D2 HBZ NAB1 ZNF140 ADAM11 NECAB3 CDH15 RLBP1 AWAT1 RAB11A PRR14 HLA-G WAS KDM2B CA1 SERPINB8 CLDN18 CXCL17 CCL27 KCNA2 NT5C1A HNF4A CPSF2 PALB2 WDR75 RNF149 BRD2 PAX7 AAMDC ITGAM DOCK3 B3GALT5 XPOT CTLA4 ARMCX5 COPA PHETA2 LY6E MTHFD2L CEACAM5 AMT TNF DYRK2 SHC3 LMBR1L TNNI2 ZER1 PDCL C21orf58 PCDHB9 NOCT MED1 TMPRSS15 C10orf67 BRD9 TADA2B POLB SORCS1 ERRFI1 CD80 TRIM33 NCOR2 MAPK6 CDH16 MBOAT7 CCT3 POLR2C SENP7 SECISBP2 CENPI LPXN NOM1 MNX1 ZNF823 ATXN2L NCALD KCNC2 JRK KLHL5 REL NCBP2 ZNF667 KANK4 PRPF3 RUNX1T1 HSPG2 PIP4P1 TCIRG1 IL37 ACTN1 CX3CR1 EPOR GPR3 SMTNL1 RAB11FIP4 LTB KHSRP THBS3 CTSG HP1BP3 LSS CASP9 ZNF75D TASP1 PPY FMO2 SEMA4A SMAD9 TXNIP PARP1 XRN1 PAK1IP1 SFMBT1 SSX1 MAGEB3 ZNF430 TRIM31 ZC3H12B ZNF300 APOA1 EPHA1 JMJD8 THNSL1 ZNF792 UBA2 SH3GLB1 GALNT13 LSM8 ASCL1 MIXL1 SCAF4 GRIA4 OAT SERPINB1 RNF148 ZC3H4 IGF2BP1 FGFR4 PDPK1 ATP6V1C2 MIA CEP250 OTOR SETD1A DMRTA1 TMEM106A CAP1 PPRC1 GRSF1 DNAH7 GDF15 TGM3 MORN4 CPN1 CXCR6 ZNF506 GSDMD DPEP2 GHRHR CTDSPL2 PPP2R5B RFNG DLG3 SLC6A13 AP2A1 DDX19A TRPA1 ROBO4 IL23R AMPD1 GBGT1 TCAP ZNF92 GOPC HABP4 MFAP5 BCL7A H1-4 NTRK3 ZNF627 L3HYPDH PLCB1 NCOA1 TONSL TSR1 EGFL8 GPR19 NSD2 LRBA SUPT16H TTC16 ACVR1C MFHAS1 PSRC1 NAPA GABRA4 ZDHHC1 TRMT61A ZNF148 PHB2 PTPN7 PI3 TRPV4 CHRNA4 TSC22D1 METTL1 GPRC6A DOCK10 FAH SPDEF PDE3B HDAC5 PARD3 ARHGAP31 FAAP20 KLRC3 UNC13D JPH3 KCNAB2 NEDD1 OCA2 ZNF217 KLF12 LIMA1 ZNF660 MDH1 PPP2R2B CHERP NCSTN CRIPT EGFL7 TAPT1 ZNF7 GNRH2 PPP1R16B PRDM2 ZNF200 KHDRBS2 GRK6 NASP KRABD4 GLUD1 GPA33 PRKCD B3GNT6 ZNF623 HOXB9 YTHDF3 MAN1A2 THAP11 PTAR1 IQGAP1 MRPL42 RETN ZNF280B KCNA10 TGM5 CCDC85B PABPN1 AVPR2 FANCL GNL2 ZNF610 TBC1D32 PRDM11 SHLD2 PDE9A C11orf16 AGO2 CCDC57 RUNX2 CNR2 SPACDR CCNB1 IFNA1 THRA USP37 H2AC15 APC TEX11 SNAPC1 ANLN GASK1B UBA6 KHDRBS1 RBM5 COMMD2 TRIM24 ANAPC10 ZFYVE16 TRIM67 PRL LILRA1 ZSCAN26 RAVER2 CLOCK PRLH KRT25 PPP2R5D CDKL2 RPL3L ADAM30 DRD2 NAP1L3 RNF157 TGFBI GDF11 DOLK DOP1B DYRK3 NEK6 YBX1 NUDT3 RAB22A PLEKHM2 OSGEPL1 CTSL CROCC GNAI3 FOXD3 LYRM1 SGPL1 RBMXL2 MID1IP1 HMOX2 MORC2 HPS4 TUT4 VPS16 RCOR3 MYORG NUCB1 SORBS3 WAC PRORP ALCAM MTMR7 GLS2 GCKR UCN3 WDR73 UBE2J2 ZBTB39 TMEM222 SPMAP2 TDRKH ZNF837 AMPD2 TYROBP NPR2 LAPTM5 PPFIBP1 PDE6G RAPGEF5 TRIP10 PCGF2 CALY SLC22A23 NSUN6 ZNF764 TYRO3 SON CACNB1 TNFSF8 ITGA2 HTN3 IKBKB HSD17B1 BRMS1 TRMT13 MERTK PTP4A2 HSH2D PAPOLG COPS8 LRRC42 CTDSPL MMP25 CSRNP3 AEBP1 ZNF584 ROCK1 UBE4A MOB4 C11orf58 IRF5 RIBC1 PPIL1 IL21R MIA2 ARK2C MUC5B TAF13 RNF213 APPL2 ZNF180 RBM4B KISS1 ART4 ZFP37 ARHGAP45 NCR3 PKNOX2 CREB1 TOMM20 ZNF264 WFIKKN1 SLC14A2 SPPL2B YTHDC1 TBC1D24 FAM76A ACAN PTX3 TMEM131 SNX30 TACR3 RNGTT KRT72 BAG4 TBC1D22B CDCA7 CBL FAM76B CYP4V2 KDELR1 CPNE7 ZC4H2 POMC SRCAP TSPAN10 P2RX6 POLR2B PAX3 RPL8 RSBN1L RERE GTF2E2 MYO15B KDM3A HEYL KLHL17 ADPGK MEX3A TACC3 ZNF529 CHRNA2 SHANK2 CSNK1E GPN1 PLRG1 CXXC4 ANXA9 ERICH3 CCDC17 BDP1 PRPF40A ABR C8orf76 GIPR DPYD ICMT NRP1 MAN2B1 AKNAD1 DPP7 AKT3 WFDC10A NAT8 DOCK2 PLSCR1 ASNSD1 OTUD7A NSMCE3 WDR89 RBM12B GTSF1L RHOJ STAT5B SNRNP200 CFL1 ZNF133 ZNF615 SNX11 IL13RA1 STK11 NDST1 GPR27 C19orf18 NXPE3 SOX14 MDGA1 MRPL13 CYP4F2 TAF1B DNAJB2 NAGA PPARA PUM2 MCM10 ZRANB1 GGNBP2 CRTC1 LRFN1 VPS39 RAP2B PIANP ARR3 RXRB GSTA1 CNOT8 NTN1 ABCB4 PSD3 PLA2G2D CACNA1S KDM5C RBM45 GCFC2 ST7L GAL3ST3 ORC2 SLC28A3 ZNF22 BTF3 C6orf141 MGAM CARD10 SLC34A3 KIAA1549 REPS2 MLXIPL TLX2 SND1 MEOX2 CSMD3 TP73 S100A6 ARF1 PABIR1 RAB8B RHEB MARCO BMP2 MMP7 LMO2 SLC39A7 ZNF23 BAIAP3 MTMR1 OPRPN GID8 IFI44 TEX10 LFNG SLC26A2 KCNH4 EFNA3 SH3GL1 JARID2 ZNF544 CPLX2 DIP2C NDOR1 DDX52 KRT15 TMEM158 TES FXYD6 NOS1 USO1 SACK1H ZZZ3 PPP3CC ASPHD2 ACTR3B KRTAP1-3 TAF9B P4HB TGS1 HAVCR1 GRM8 FIGN AP1M2 ZSCAN31 CITED2 ARSL ECE1 TOP3B LMNB2 PRRC1 PTPN2 PKN1 TRPM2 ARHGAP29 ACHE RRAGC GP1BA GNA11 EML2 FZD3 CNTRL LCE1E DFFA WFDC9 MUC3B ACSL1 ESR2 GPR21 PTPA CROT HMGB1 MFAP3 GAD2 KCNJ1 DLK2 POLL FUCA2 PELI3 C11orf42 ABAT ZBTB16 BORCS6 CYP1A1 HYCC2 PALLD MUL1 IFNW1 RNF19A SP3 HNRNPK ITGA2B NF2 RTKN2 RPS6KB2 HFE ST8SIA1 LRRC58 ULBP1 XRRA1 LRTM1 VAMP5 EPHX1 MAZ C3orf38 ZBTB5 DNAL1 LONRF3 HCLS1 CASR XRCC4 SMC3 ADAMTS6 ZFR2 JAKMIP1 CHRM3 SLC45A2 CXXC1 ANP32B SOX2 PDCD2 PTGIS CNN3 ANKRD28 CYLC2 COA5 GABRG2 VPS33B ZNF771 MMP9 PDHX GPR20 ZMIZ2 GALNT8 CES2 TGOLN2 GDE1 GDAP2 RGS13 DTX3 ZNF74

Column: 41419_2023_5788_MOESM3_ESM.txt--Unnamed_174
Caption: on five independent GBM expression datasets for all the human TFs [33] (Supplementary Table **S2**)  Supplementary Table S2
Genes (714): AFAP1L2 RAVER1 DUSP11 AFF3 ACADS MXD4 FARP1 NEDD9 PRSS16 ASIP FEM1A LY6D KRT5 TMEM186 FAH ZNF250 ZNF23 CRY2 KANK3 ARPC3 AIRIM CLP1 RHBDD2 CARNMT1 PIANP SACK1B ZDHHC4 TRPM4 CENATAC MNT FNDC11 GALNT13 TTI1 TMCO4 HDLBP ZNF384 RHO KPNA6 CIPC MTR NECAP1 TGM1 RCHY1 BORCS6 PTBP2 PAX4 AP1M2 NRM ZNF512B BTBD2 ZNF607 KLF12 CPVL INTS4 CCT8L2 SLC25A53 MMP9 ELP3 GABRA5 ZNF107 KLK11 PAN2 FSHB DDIT4 EPO LONRF3 HRH2 LPAR2 ANO9 FTL EEF1D PRNP RNF150 SNX9 DYRK1A OGFR PCTP HCFC1 TOP1MT RASSF9 ASB4 FNIP1 TBL1XR1 TCP11L2 ZNF10 CDK11A TSC2 ARHGEF2 SLC10A1 ZNF684 BHLHE22 RUFY3 TAF1B IL19 NCR2 CYREN ZNF280D ZNF3 TPX2 TAX1BP3 GJB5 DNM3 CDHR5 RLIM ZNF764 ICAM4 TPSD1 VPS72 NGB SH3BGR MASP2 DAB1 C19orf44 CYTH4 NEUROD2 USE1 GIMAP2 RHOT1 DCAF5 TIMP1 RHOA MTHFD1L SNAPC3 BFSP2 TSC22D1 PTGFRN UBE3A PAX8 FXR2 RAPGEF1 C4orf46 HOXB4 CLEC1B ZSCAN5A PPIL2 TRIM38 MACROH2A2 DOK1 CCHCR1 METTL16 SLC17A1 SPAST KHDC4 RSPO2 IKZF4 FAM110B FGFR1 KMT5B METTL3 CYP11A1 UBE2M SLC26A1 MCCC2 RECQL SFPQ OGDH PRRG2 ZBED3 SLC19A2 AVPR2 NAA25 ANKRD11 PRKAR2A CNOT8 BICRAL TAGLN TMEM207 PDCD4 ADNP2 TGFB1I1 NKRF CLIC1 STAP2 HSPA6 GIN1 FASLG ARSF NTF3 SETD3 RNPC3 DHRS13 IGFBP2 LIME1 GSTA4 PELI2 SDR16C5 SRSF11 SLCO4A1 SLC6A13 IGF1R ZFP82 HTR2B GRID2 LSM4 NYX GJA8 GCM1 RTL6 SPAM1 LHX1 HNRNPU MAU2 PUM1 TNK2 ZEB1 E2F3 INPP5K MNS1 CAMSAP2 OPRPN PPP1R13L IDH3B DUSP21 WDR35 ZNF114 SDCCAG8 USP49 ZNF610 SLIT2 LPGAT1 P4HA2 RGR CITED4 ATP8B4 PCDHGC4 KIF26B PDCL LTF CSTF2T ATG9A LZTFL1 NET1 RPS6KA6 DNAJC24 MYO7A ACVR1B VWA3A ALDH2 PGK1 REPS2 SAC3D1 KCNA1 EFNB1 ARMC8 SNTB2 ATP9A CELF3 ALG13 PKN2 RALY ZNF317 MMD2 DNAI4 ZNF701 TOM1 GPSM3 MED27 ZNF521 RAD51AP1 GPR31 SZT2 CENPC ADCY1 NEK8 MFSD1 RAB3C SPIB MYF5 RAD21 NUTM2D ZNF32 GPR34 ATP5F1C ZC3HAV1 CEBPZ LAMB2 PCIF1 PIGR ZNF785 TPP2 ZBTB16 NEK3 ADAM20 ZNF706 ZNF20 ZNF629 CCDC85A ZNF260 EIF3B ELK4 PWWP2B INTS1 NMNAT2 SULT4A1 MCM10 PCDH19 CCDC66 KCNAB2 GARIN3 TGFB1 PLEC ZBTB20 DERL1 SF3B1 ZNF112 ATAD2B PPP1R7 FAM8A1 E2F7 NAV2 NEU2 TNXB AIRE HPX ERN1 SREK1 MAST1 TMEM52 ZKSCAN3 CD40 TRO TMEM59 SRGAP1 LRRC7 MRPL19 OSBPL5 AP1M1 PPP2R5D CDSN ZNF436 GAD1 CRYBB3 YME1L1 PDIA4 SPINT1 PROC RNF139 SLC20A1 CYB5R2 BCL10 HOXB3 ZNF93 WDR90 GFOD1 SH3BP1 NFXL1 CACNB1 PRMT2IP USP27X RASSF7 ATP11C HNF4A POLL KIAA0319L SLC35C1 TULP1 KDM4B FNDC7 MMP11 POSTN KMT2E SCARF2 ENG IL36R USP42 ZNF707 TXLNA CYB561A3 SETD4 PPP1R14D HOPX ELF1 DUSP9 FBXO24 TNFRSF11B MISP AGTPBP1 IL15 PMS1 PGAP1 HMOX2 SPATA31E1 KCNAB3 RIC3 NKAIN2 RPL19 BRD3 DDX28 EHMT2 TIGD1 PARP9 DBF4B KRT34 INS ADAMTS13 FUT1 ALDH16A1 MRPL23 CHRNB2 FAM3A WIPF1 DRD5 PPM1K SMARCA2 NINJ2 CCT6A TAF1 RNF103 RSF1 COL18A1 MRGPRX4 CD93 CHRNA2 RXRB CNBP CISD1 PPP6R3 GPR25 RALGPS1 PAPOLA ACTR3 DYRK1B CHTOP PZP ACBD5 DNASE1 ADAM7 BNIPL SPARC FUT3 SARDH SPRR1B GID8 PRR12 NEK10 NECTIN1 HIVEP3 SEMA4C TTLL3 TRIM4 MUC12 NFIL3 SEC14L3 SIGLEC6 VPREB3 SOX4 KCNC2 SBK1 HHLA1 NUP160 IL2RG CXCL16 HOXD3 EHD2 AHSP MBD3L1 BACH2 POC1A ZNF670 MISO1 EPHA1 CFAP74 WFDC11 TEP1 GFPT1 GPR161 TAMALIN IDI1 ZNF562 CEACAM3 ZNF776 ZNF566 GPR21 RGL2 BCAN DNAH3 CLVS2 CDON ITGB3 SPMAP2 PHF21B OVGP1 DMC1 FBL TIMELESS TTC33 ZNF232 SLC7A10 POP5 FCRL4 RNASEK NECAB1 OR10C1 GFI1 UTP15 WIPI1 ZFP2 NALCN TADA2B SLC43A3 P2RX7 SCAPER BLOC1S4 ZNF532 PHF13 ART1 CSTF2 WNT6 DEPDC5 TBCD TSPAN7 HSPA2 EXOSC2 ZNF561 KCNQ4 ASTE1 LRRTM1 WNT11 PRDM2 ZNF600 GDF9 DEK LILRB4 CYP11B1 RAB3IP MAFA AGFG1 CCDC61 VSIG4 HEYL TOP2B DENND4B ANXA1 RFX7 ACTL6A CPA1 ZNF839 GDF5 SOCS1 TFAP2A NKPD1 TPSG1 MAF LRP4 GLDC TNS4 SLC48A1 DBI MAB21L3 MEPCE NENF GLOD4 PRRC2C HPS4 LYRM2 SEC61G SPMIP4 CSMD3 PKDREJ TADA3 RNF186 HSD3B2 ZEB2 GPR173 ALCAM XDH ARFGAP1 ZNF154 NUP50 XPNPEP3 ASXL2 PYGL MBNL3 POLG ANGPT4 PAWR POC5 UTS2R IVD SON UTP14A RBM15 TLCD3B SRI PTGS1 SIGLEC11 MMP16 PTPN7 ZNF804A ENTR1 TNK1 CYP2A7 AK2 SAMD9 CCNJ DESI2 PPP5C CREBBP ASF1A PI4KB ANGPT2 BAG5 LAIR1 APOA5 SUPT4H1 AHDC1 GFOD2 PCGF2 MBTPS1 RPL23 SNAI1 RXFP3 PADI1 MYL10 TXNDC16 UBE2J2 DPP9 PDGFA PGF CRTAC1 MGAT1 ASB8 DYSF PDZD7 ITGB2 EPHB4 TJP3 B4GALT1 WASF1 NRG2 MZF1 HNRNPH3 UBA7 CHPF2 POU2F1 SRSF10 CAMK1D TFAP4 SMIM3 LCE3D PCDH9 CSNK2A1 PDCD11 KLK2 XIAP ATF7IP FEN1 RTCA TMEM63C MRPL54 ZNF25 PLG RNF13 SOX12 UTF1 KRT6C SNX8 DDX18 DDX19A PARP10 B4GALT2 FKBP7 GALNT4 STRN4 DNAAF4 ZNF45 IFNAR2 CASP8AP2 ZNF292 FRK PTPRZ1 ZNF800 CNNM2 RGS2 FAM133A WWP2 CREB1 EIF3L LIN7B SPSB3 CFAP68 RAB30 DUSP26 ALOX5AP CD8B TMEM106A CEBPG KCNQ2 MYO1A FOXE3 PSENEN SLC29A3 PIK3CD MARK2 ZNF667 IPO7 SCAF11 DRC9 KCND3 ADRA1D DNALI1 UGGT1 TADA1 RNASE6 DDX42 SIGLEC9 HMX1 NPEPL1 TSN FRMPD3 EPS15L1 BTF3 EED SFTPB

Column: 41419_2023_5788_MOESM3_ESM.txt--Unnamed_175
Caption: on five independent GBM expression datasets for all the human TFs [33] (Supplementary Table **S2**)  Supplementary Table S2
Genes (718): LAMA5 NTF3 CARD16 SOX4 ATP2A3 RAB27A CEACAM7 UBTF PKP1 EMP3 LDAF1 MORC1 ATP6V1A TEP1 NPAS3 CXCR6 TPD52L3 BACH2 ADPGK FRMPD3 CYB5R1 AP4B1 GARRE1 LRRC59 E2F2 ADAMTS12 KLF14 DDB2 FRY BMP8A PAPOLG KRT7 TRIP10 ZNF442 NKAPD1 PCDH9 DOK4 DPP7 PRIM2 THOC2 GMEB1 RAD21 ISG20 SPATA31G1 MTA1 SBF1 PPP1R7 DHX30 MMP26 SPIN3 ZNF335 TBC1D10C PCDHGA7 PPP2CB SRCAP GNAT1 PLXNB3 ZFY ADNP HERC4 SRRM2 INSL3 ZNF25 TMCC1 MOCS2 CDC23 EEFSEC G2E3 MTIF2 CYP1A1 PRKACA EGLN1 LRP4 HUNK SHARPIN SEC61A1 ESRP2 ABCC2 CELF3 KREMEN2 H2AX GNB1L RBPJ PSMA4 TRAPPC8 CELA2A SCG3 AHSP MAPK3 FOXI1 UBR5 GLS GHRHR WAS PPM1B ZBTB22 ZNF74 ZNF875 ATP13A5 TMPRSS15 GLP2R ZNF789 MT2A DACT3 SLC16A8 INAVA HGSNAT ALS2 CNR2 NDP SMAD9 ADRA2C SACK1H MNAT1 ERAL1 RPL18 LCP2 EDEM3 ANPEP CAV1 BYSL NDRG2 MINK1 GPBP1 MPHOSPH8 PUM2 CTBP1 MGAT3 IL15RA KCND3 YPEL4 GDNF FLOT1 ZNF566 PELI2 PTGER3 PRLH SLC2A2 SEC24D RHAG KIR2DL3 SCAMP4 ASGR2 SPSB3 PPAN KIF26B CSPG4 ZNF83 SCHIP1 GULP1 MRPL30 HEY1 SNN CDA NAA40 GATA2 ECSIT PEPD MED17 TXNDC5 TBC1D31 BLZF1 LONP2 MAML1 SPRN TTC5 ZNF549 TM4SF5 DDX6 CBX3 HSF1 LIX1 SSTR5 KIF9 SLC7A4 DNAH11 ZNF260 TES VIL1 CHRNA4 DENR MYO7B LAT2 SLC22A2 TTC33 IL21 RASA3 CD58 GRID1 PLCG2 MYBPC3 GJC1 KLK13 ZNF461 DOT1L CST1 SEC24A SPDEF ZBTB35 GPR37 ELAVL3 FCAR BROX GARIN4 SOX12 LHX5 LMO4 TRIM31 FAM117B NFKBIZ MLPH ADAM22 GPR37L1 IQSEC2 WNT1 RABEP1 PTOV1 BANF2 ZMYND15 PSG4 GRIP1 CECR2 CYTH1 PPP2R5A GRAMD1C FCER2 TNS1 NECAP2 KANK2 STMP1 STMN1 NAP1L1 TBPL1 TMTC2 UTS2R NCOA3 STN1 HTR3A NUP42 TP73 SYNGR2 POT1 ZNF37A S1PR2 HPX IGF2BP3 ESR1 EARS2 DLL4 PCDHA10 ADCY2 LCK KCNJ12 CCDC150 ASPM ANKRA2 MATK SCN4A SRSF4 PDE4C KLK1 HAPSTR1 HMGCL THRAP3 PLXND1 TMEM190 XPC ITGB8 FOXA2 ZMYM3 NSG2 NKTR DOCK1 SEMA6A PM20D2 ETNPPL NOSIP EVPL GABPB1 G0S2 KDM5B NEUROG3 EPCAM ZNF300 EGFL7 TTC14 PLOD1 KIR2DL4 ERI3 MSN SLC15A1 DLGAP5 SLC2A4 VDR ANKRD26 DMRTA2 RSPRY1 AFF1 GATA1 DEPTOR CCSER2 APOBEC3C BRAT1 MTO1 SLC28A1 PHLDA3 MIB2 SUGP2 GPR160 TJAP1 RGS10 TTC3 ADAM7 ENTREP3 OSBPL5 POGZ MMP14 ABRACL HDAC10 VAPA CDK5R1 TXN SHLD1 SERPINA9 LIN7C VANGL2 PGM3 ADNP2 HOXC8 PEX1 DNAJC18 PPP1R1C KYNU TUT1 FSAF1 TANC2 ERCC6 BRWD1 ANXA5 CYP17A1 MAP3K3 ZNF256 SEH1L FOXO3 FERMT1 GSE1 PPP1R14D MED1 RBM43 MSL1 B3GAT3 AMOT ZNF230 SYNM TSPO2 VGLL1 ABCA7 CEP350 SLC39A3 NMI PAK1IP1 PGBD1 GTF2A1 NES AKAP8 DIS3L ATP13A4 RCHY1 CYP2C18 LINGO2 JAK3 ZNF184 ZFHX2 HOXB8 TRIM52 TNFSF9 FAT2 AKAP17A ZNF488 SCARB1 CHEK2 IPO13 PCMTD1 LIFR ZNF136 CHRM2 THBD ALMS1 SUPT5H GPR75 MYF6 ASPN DDX59 KLC3 ZNF30 CFAP410 EXOC7 TMEM256 LSM14B ZNF804B CLIC5 NMB BUB3 PMPCB SMCHD1 IGFBP5 VPS72 ACBD3 TNC FBN3 SMAD5 BCL2A1 MIER3 HABP2 SLC6A5 SMG6 TAF1C ZMYM4 ASGR1 TYMS PLA2G2F FSHB RPL22 H2BW2 LARGE2 COX10 COPS6 NPR3 GSG1 HS3ST4 ZNF670 PTPN22 HOXB1 CDSN ZNF618 BEX5 PTGER1 RUVBL2 SLC2A13 AGO3 DTX3 CRAMP1 SLC22A14 ZFHX3 ZNF26 RHOG SAV1 NOCT COPB2 C8G HEXB PLXNB1 A4GNT FERMT3 PHLDB2 FCER1G ZNF24 STAT5B DOK6 RIOX2 HERC5 TMPRSS6 ZNF20 SULT2A1 ACTL7B MTF2 UGDH ADAM28 RBM12 IL36G ATXN2 SCAMP5 PSKH1 NFIC ZSCAN16 B3GNT6 GPR35 SLC17A4 TEX11 KCNA2 JPT1 APOL4 ZBTB34 KRT76 PCDHB9 TMEM151A LRP5 PCED1A CYLC1 PDZD8 SPRR3 FOXN4 METAP2 SENP5 SERPINE1 MORC4 LRRC43 CRYGC RFX1 PPT2 ZNF80 NSUN5 ZBTB45 PEBP4 CWF19L1 CD86 CALHM6 TGFBRAP1 DUSP12 S100A9 ELOVL2 GJA8 CCDC66 RSRC2 TBC1D14 SYNJ1 CEP250 KIZ APLP1 PTGR3 FAM170A NFX1 MGAT4C ADM2 EPB41 KCNIP2 GRIA4 TAOK1 MAP3K9 PHACTR3 ABCC9 GTPBP2 GLCCI1 ZDHHC23 MTPAP KIF11 SLC2A10 STAT2 IPO7 GPR161 SPRR2G QKI CTU2 CNN3 HAND1 NDUFV1 RNF166 TCEAL3 ZFP37 TET3 TMEM167B NFYA KLK14 PLEKHG1 CYP1A2 OS9 MSL3 B3GALT5 CCL24 HDAC1 SMAD6 USP6NL BEX2 CARF RANGAP1 KIF1B ZSWIM8 UQCRC2 APC SMYD3 PCDHGC5 ZNF318 APOA1 ZBTB5 SELENOT IFNLR1 CEP162 IFT140 CLDN3 LDHB IL17RB BNIP3L SYT9 EYA2 CUX2 DPF2 FAM171A2 ZBTB26 STOX1 RPS6KA5 TAF9 DROSHA DPH3 CDK3 TBL1XR1 TREH NOX3 ARFIP2 THSD7A HPS3 SMIM29 PHOSPHO1 MAPK4 NDUFS3 BECN1 NCAPH2 MEGF11 ALG9 GON4L WFDC9 RBM25 PRSS33 OSBPL8 DOCK6 ZNF688 GPT HCN4 ALPI DOCK7 JMJD1C S100A4 SCNN1D ZNF419 THAP12 ACSS3 AHSG COL15A1 HOOK1 MICU1 TMEM31 MYL11 UBN1 GFI1 MITF MTA2 ELMOD3 TSPAN3 AHI1 KDM3A ATP13A1 TMBIM1 CD63 CNRIP1 KCNJ5 DCAKD NPM2 S100A16 HPS4 CD82 FBXO41 CROT ART4 CDCA7L CTCF ORMDL1 RAB3IL1 CNTROB TEX13A ST6GALNAC2 DEFB118 PJA2 DRG2 FRS2 KRT9 NKX6-1 TPSD1 RASGRP4 EGF DENND2D CAPZA1 RIMKLB PCGF1 CRISP1 FUT7 PAFAH1B2 TSPYL1 GLI4 TOMM40 TKTL1 TJP3 DCAF17 DPYSL4 POLR3B NEDD1 GOLM1 OR10H3 ETV1 ZBTB39 NFIB IVL CLASP2 ZBTB7A ZNF430 JTB KCNK15 SHTN1 PARM1 TET2 IGSF9B NUCKS1 C1R AP1M2 NAPRT SERBP1 ZMAT1 PEX5L CRACR2B SOX9 DERL1 SUV39H1 MCM3AP IRF4 ZBED3 KCND1 TAF7L ADAT3 EIF5B FBLN7

Column: 41419_2023_5788_MOESM3_ESM.txt--Unnamed_176
Caption: on five independent GBM expression datasets for all the human TFs [33] (Supplementary Table **S2**)  Supplementary Table S2
Genes (718): GALNT7 TRAF2 BTG1 COL6A1 CYP51A1 SYNGR4 TXNDC17 POGLUT2 EPC2 NSUN6 ZNF439 STPG4 CRYAA CFTR UNC13D ABO TAB1 KCNA10 HSPA13 CRYZ ZNF425 KLK2 SPIN1 PYGO1 LRRC4 ANXA9 VTN LRRC4B OBSL1 PIAS1 MAGEA12 TUBD1 ALG13 INS SLC9D1 RAVER1 RLIM KMT2E CDHR2 SLC9A3 APOBEC3G SMAD5 CPAP TMPRSS2 TMED9 GTF2E2 MYNN PHYHIPL COPB1 WDR44 CELA2A MTPAP VCF2 CAPN12 MAP3K7 CACNA1A TCF12 SKIC2 CFAP410 DNAI4 THOC2 TRIP6 CIB4 TRIM29 TRIM6 SPTB GYPB CDC14B FANCA ZNF664 PAFAH1B2 CDC25C GLT8D2 EBF1 GAS7 SLPI RNF126 ENC1 POLI BBOX1 ZWINT C14orf119 ZNF114 THOP1 RPRD2 MGA POMT1 G3BP1 ZNF112 RBM48 SPIB P4HTM ITGA6 TNNI2 AZGP1 PPIC CPN1 CCDC81 PRSS50 CUL5 BRCC3 FPGS CHAT PPP1R2C KRT5 HOOK1 ZNF85 MTHFR AIP PPT1 SUPT6H SEC16A FAM13C CD163 WASHC3 WDR3 FBXW10B NAALADL1 CEP44 ENTPD5 HSPA2 LZTFL1 HNRNPH3 SOCS3 DSE GRIK5 CEP57 PTCD3 SUPV3L1 MS4A8 ASCC1 HK2 MDFIC SLC4A10 ZNF146 KLF3 NR0B1 RGCC NOVA1 ZNF700 CLCN7 KLK13 DPH2 ZSCAN16 EML3 OR10H3 MSL2 TRPC6 CHAC1 GPR15LG MGAT3 MITD1 PRKAG2 FURIN AKAP10 LPAR3 SUV39H2 FBXW2 MALSU1 CST1 RING1 DPP3 GJA10 ISL1 NR2C2 CEP135 CYTIP TMC2 RPL3L STK17A UPF3B NAT10 FCSK TRMU JADE3 RSPRY1 MEI1 RAMP1 RHOBTB3 CDCA3 FEV PFKL KLK1 TBC1D4 MMP10 MYADML2 HTR4 LGALS2 C2CD4C ABCB7 ATXN7L1 ERCC4 MAB21L1 CORO1B UBA5 PDE8A MC1R FLII EXOSC2 WNT9B POLR1H MED21 BAG5 GLP1R ACSF3 HSF4 POLG2 INSYN2A TULP1 FAM241A PA2G4 IPCEF1 RHOD DGCR2 ZMIZ1 ZNF559 PML STAU2 USP1 PPP1CB RHBDF1 CXCR5 LHX1 CRYBB3 SAA4 SYNPO POLR2L ANO6 PAX1 NPHS1 PANK1 SNX15 RNASEH1 NGLY1 BTG2 PUM2 MOXD1 ILF3 AKT3 SOX6 ZNF483 WNT6 RNF114 IRAK1 DNAH7 ZNF10 CCL5 RBM14 C1orf52 NRL NRSN1 FSD1 EIF4A1 AURKB COASY ZNF160 ARRB1 DEFA4 CDH23 HERC3 CYP2C9 DDX3X SSTR4 MRPL52 TREX2 PDE6D DHX58 TMCC1 TIA1 OPN4 CDYL MYO1B KMT5B IRF2BP1 IL36A TNK1 PNMA6A PMS1 LYPD6 ZNF394 PDIA5 FZD8 PHF21B NR1D1 ITGAM RPP14 KCNH1 ZAP70 SEC24B SLC7A4 TENM4 CDC20 GALNT1 ZNF136 VEGFA KEL DHX29 AMMECR1 NECTIN1 FAN1 GAL3ST1 PAPOLG INPP5A CYP2A7 FOXD3 USP37 SPRED2 SH3GL1 ISL2 CLUL1 MVK NEK4 CYBRD1 PECAM1 NCOA5 MAP1S GSTCD NEUROD1 FBL ZNF275 IL25 MED29 TBC1D30 SNW1 PTBP3 SLC26A7 DUSP26 MMP16 ZHX2 GHSR ZRANB1 RILPL2 DOP1A MACROH2A2 NUTM1 DNAJB4 CLGN NOSTRIN CLASP2 C20orf141 SRRM4 VMA12 PLA1A POLR3B GTF3C3 H1-4 AHDC1 AVIL CHRM5 EXOSC8 CD63 KLK8 TMEM102 YEATS4 ZNF335 TMEM74 DEF6 EME1 ACTR2 C2CD5 PTMA SLC4A4 PTRH2 NEDD9 PLD1 AIMP1 SYNGR1 IMPDH2 CHST15 DERA HTR3A APOA1 SGCZ PTGIS ZNF20 MARK2 ELAVL4 LY9 ZNF154 RP2 ALG5 NEU2 CD99 OR1G1 PCIF1 MRPL44 AGO3 MGAT4A ERC1 CWF19L2 WDR93 COX6B2 KAT7 CIDEB SLC25A27 LGALS8 FAM171A2 TBKBP1 PFDN5 CSE1L SRGAP1 SDAD1 TRPM4 KCND2 DROSHA FCER2 TCF4 BCL10 IER3 TSEN2 POGK ASPM ARF1 MLLT10 VN1R1 ENPP1 WNK3 C8A HNF1B ZNF669 PRRX2 PPP1R12A FHIP1A PSG9 MAS1 PRRC2C PPP1R15A LILRA3 CCDC90B THEM6 CABP2 MEGF8 CHRNB2 ZNF469 MYD88 RAB5A ZNF646 ODF2 APOL5 B4GALNT1 RNF148 INTS8 EEF1D TRMT10A MUC13 SFR1 DTD1 RHOC MAP4 GCN1 CMTM5 PINK1 TOP3A NXNL1 CASP8 F11R XPR1 SLC16A3 DDB1 WDR72 CYP4F3 SLC6A13 YTHDC2 C17orf75 KHDRBS2 ZNF107 PSG11 OR8G1 ZNF585A KIFBP ITGA2B TLR9 AHCTF1 ENAM KRAS ZIC3 CLC MAP2 RTTN ERCC5 GRM4 IL23A HLA-E ZMYM1 MAPK7 WDR5 RS1 RAB26 ZNF428 SLC16A9 ZNF408 IKBKE CMTM4 KIF3A TM2D2 ADAMTS2 PHACTR3 ILK FSCN1 UBE2M MED4 APOC1 HOXD4 CYP2A6 H1-7 ZNF329 BCKDK PTCH2 RARB ZNF443 SCNN1A NXPE1 SLC2A10 GFRA3 DNALI1 RBBP8 SLC18A1 PIAS4 S100A14 HM13 NCOA3 GRK6 MAP7D2 SBF1 PNCK CIC RAMP2 XIAP ARL11 TMPO ACSM1 FGF5 ABCD4 RARG LPAR2 ZNF175 KLK10 ATF1 ZNF32 ESRRA GPLD1 SNX32 TLN1 CEP68 LRRC58 ZC3H11A MTARC2 MAPK15 CEP43 IL24 RNMT ADRA2B CNFN CYTH1 POLA1 KDM2B TECPR2 TMEM61 TTLL5 AKR1C4 DNAAF4 EXO5 GTF2A1 GP2 STBD1 EIF3L ATP5PO MED26 PRRG2 PGAP1 ATP4A SERPINA7 TRIB2 P3H4 USP21 RBM4 CUL3 HOXC5 ZNF366 CPSF6 MRPL13 GOT1 KLHL17 ESR2 MASP2 UTP25 MLPH F3 SACK1H SLC27A2 MAGEE1 SART1 CAPZA1 ASIP KLHDC2 FOXN1 ERAP1 YEATS2 NUP133 DHTKD1 CFI UBE2T SIX3 GRIN2D EPG5 CYP1A2 SUPT5H GNB3 ESYT1 FCGR2B VEGFB PHIP TSGA10IP CD5 CDC34 TUB APOBEC3C L1TD1 CAND2 ARID2 PAK1IP1 P4HA3 SCAF4 SEC31B SFI1 SOX8 AARS2 MYL2 CASP1 TFAP2C PLS1 TPMT PLCB2 NME4 GTSF1L GATA1 PGM3 ADGRB2 ITFG2 PPIG SNRNP200 UPP1 PHKA1 VRK3 CARD10 ASPG WDTC1 PIGR MYH13 ZNF281 KCNK5 SCP2D1 ZNRF4 LDLR IL31 ADCY7 HNRNPUL2 PSMB2 NFIC UACA RBM17 ERP44 CBFA2T2 FAAH ENG TBX1 TMED5 HIC2 SLC18A3 CD24 VPS53 ZNF793 TMEM184A UNC50 ARHGEF16 ASB4 UBE2K CCDC172 FES GIMAP4 HACE1 RRP15 FAM124A KCNJ5 B3GNT3 FOXB1 PLEKHA1 LIME1 NKAIN1 ZNF74 PSORS1C2 LMNB2 MED13L PPHLN1 ALPK1 DNASE1L1 FEZF2 GABPB1 ZNF573 SYVN1 PARD3 PRKCSH RBCK1 LEMD2 CHST11 MPPED2 MS4A2 TAF1B TIMCC RAD52 ZNF177 MFGE8 FAM78A SF1 CYP26A1 LTB4R2 SARM1 ARHGAP4

Column: 41419_2023_5788_MOESM3_ESM.txt--Unnamed_177
Caption: on five independent GBM expression datasets for all the human TFs [33] (Supplementary Table **S2**)  Supplementary Table S2
Genes (711): SOCS4 ZNF704 BICD1 RBMX2 MGAT4B RNF20 LHX5 SPRR4 GALM LRATD2 ZNF566 ZNF208 SCGB1A1 GNPTG AVPR1A BORCS6 ITPR3 ZNF358 SLC6A16 ZNF415 SLC66A3 RAB25 HRH3 MRPL42 PDPK1 MAJIN PCGF2 ATG14 ETV2 MUC3B GUCA2B PTGDR2 PGGHG GNL1 SLC66A1 PWWP2B ITPKB TGFBRAP1 DKK3 PDGFRA GBE1 MED19 ZBTB7A GPR25 KDM4B ZC3H12A MSR1 PCDH19 GFUS B3GNT4 ZFAND2B NAA40 NUMB DHX34 LRIG2 KIF22 PCBP4 ZNF25 FAN1 CACNA1B ARFIP2 UNC5A FGF8 PLEKHG5 NPM2 ELP2 GPR32 MAG TTC21A CLDN18 SLC29A3 ZBTB43 LEMD3 DHX9 NSF ZNF611 PKP4 DENND1B CYP4F3 C6orf136 ADM2 DQX1 MAPKAPK5 ATF3 TUBGCP4 DNAAF2 SMC6 BAZ1B PARG NSD2 UHRF2 GDAP1 PDP2 RGS12 NKX2-8 ATP8A2 NT5C3B KANSL1L TMEM184A DROSHA NUP43 FAM171A1 SART1 CACNG5 TTC3 WFDC5 HIP1 SPDEF TNFRSF13B THAP9 TMEM68 DNAJC27 DYNC2LI1 ZNF577 HSPA14 MARF1 IL1R1 ZNF236 RBM15 ALPP LYPLA2 CAMSAP2 CIAO3 KCNN3 TROAP ITGB2 IL5RA P3H1 RPRM GUSB SPATA46 BRWD1 ANAPC5 BBOF1 TRMT112 OR2C1 MEF2D CHRNA4 NEUROG3 CDH16 SRC CIROZ SH3BGR RHOBTB3 LGALS8 USP42 ZNF276 ZNF133 RELA NPFFR1 TBX10 ELOB CYP3A7 VAMP8 DGKH SAXO4 TIGD7 PILRB LYNX1 KLK14 SMIM19 GFRA4 FTCD PRR15L TIGD5 ZNF622 LRRC3 ASNSD1 LGALS2 UGT2B28 VPS33B FFAR2 MBOAT7 NAT8 P2RX2 HS3ST4 CEP152 SUSD5 MTHFD2 LMBRD1 POLR3E NPPA DKK4 PKD2 KCNN4 SUGP1 CTCF ZNF554 LARP1 PAPPA SKI SERPINB8 APEX1 TMED10 ZNF547 CUL4B SECTM1 SPMAP2 ZAN NVL GMEB2 TOMM34 CYP2C9 IL24 PCBP1 PSPC1 NHLH1 CSNK1G1 XIAP RANBP17 AZU1 FPGT AHSG WARS1 TNNI2 LRRC42 PAPOLA GATA4 GLYATL1 MT2A DCAF7 CENATAC STX4 FLNA EPG5 USE1 ITIH1 UBXN1 LCOR MBD5 XPNPEP2 FRAT1 GSG1 GCM1 RNH1 TRIM3 KRAS TAF6L FAM222A ERMARD LRP6 KRTAP10-11 TUT7 MOB3A CALU TDRD7 XAB2 DHRS13 IFNAR2 C4orf17 KCNH4 GRAMD1C CEP44 NOS1AP P2RY13 FCGRT SIGLEC8 INPP5K CASP4 NKRF GAD2 PHLPP2 MAPT MYF6 MIA KLK13 NOL11 THRSP CUBN NPM1 WDR18 AKT3 INPP1 SPAM1 ACTR3 LRRK1 CSTF1 EVA1B ITGB3 HOMER1 SLC4A3 TLE6 ZWILCH ZDHHC17 HIPK1 CTNNBL1 TMED4 RHAG RBL2 WDR45B THRAP3 FRMPD1 MGAT5 TOP1 APMAP ACOX3 KCNN1 COIL THOC1 BBX WDR25 TSPAN32 ADAM22 KAT6B DHX57 VIPR2 PSTPIP2 TAF5 SEC31A ACADM CLNS1A LPAR2 RBM4B SH3TC1 SHC2 DSCC1 TIAM2 PPM1D SCAMP5 LRCH4 PRICKLE2 RTEL1 MTSS1 KCNB1 ADAP2 SLC6A8 GZMH GASK1A SSU72 IL3RA ARHGDIB RBM45 TRIM15 ARHGAP6 TMED5 RBFOX2 MOGS CFDP1 MR1 PARM1 NOVA1 TOP2B HTR3A RASSF5 SLC6A3 SH2B3 NMT1 BCL2L12 GUCY2C CMA1 CLCA1 MAS1L ZNF627 C20orf173 RHOT1 SLC25A22 RPE65 KCNQ4 VDAC1 ZMIZ1 SP140L TNFRSF19 CRYGN C1QTNF12 WASHC3 CHRM2 ZKSCAN8 NTN1 RPE SEMA3D ATP6V1D FMO4 ZNF488 CRH HTR7 PARVG C17orf100 DOK1 DDOST GZMM FOXN4 NDUFS3 CREB1 ZBTB17 MSS51 TSNARE1 SOX6 DAG1 GYS1 KLHL21 TIMM8A ZNF620 IL17B DUSP1 HARS1 TAOK1 MTMR1 LAD1 LRRC45 LAIR1 CA9 LAMB2 TNIP2 SSB ZNF8 ZNF587 ETNK2 ARHGEF1 ZNF404 VCX2 CLPX INO80D NRBP1 SIPA1L3 YY1 GLP2R IQSEC3 HNRNPUL2 LOXL2 INVS B3GNT3 TRIM52 CYP3A43 ISG20L2 DOLPP1 GPR35 DNTTIP2 ELL3 RNASE7 CAPG GKN2 PGF TNFAIP8 MUS81 SFXN1 SPINK4 HMMR ACMSD PTTG2 RPRD1B ENTPD4 RBFOX1 TIGD6 MAP2K2 MST1R CSAD BOK ETV1 RPIA CD300LB PACSIN3 BOD1 PHACTR3 PPP2R2B UBR7 NFIX EPN3 SNRNP200 CNNM2 LRRC37B SHROOM3 ODF4 HIC2 GPR78 PLG SOX8 ZNF257 DMXL1 ZSCAN2 JRK CSNK2A1 ARHGEF26 TRPC1 ESRRA MYH14 ROBO2 IFNGR2 TBC1D12 GLYAT SLC2A1 INSYN2A ZNF155 REG1B TRIM33 MKRN3 GLI4 TBXT DNASE1 APOA1 RNF167 PCBP2 FCN1 ZNF281 MAFF ZBTB34 CASC3 ZNF764 CNOT8 EIF4EBP2 SCN10A KATNA1 STXBP3 POLK KLHL22 RHOXF1 FBXO5 FIS1 MLLT1 SH2B2 HCN1 C10orf67 ZNF230 PNISR RGS7BP RAX ADRB3 KLK5 KLHL5 THRB INTS5 FGFR1 MPL MPDZ CNN3 UCP3 EFNA2 SERP1 XAF1 NLE1 BRCA2 HAVCR1 TTLL10 ENTPD6 HHLA1 VPS26B SEMA7A RFWD3 FAM76A SPTBN4 TCEANC2 UPK3A B4GALNT4 OLFML1 MED23 MILR1 SDCCAG8 KNCN SEC14L4 SERPING1 MTERF4 FCAR CNPY4 NPAT VPS54 SNX8 OR12D2 RAB26 FCSK DMRTA1 UPF3A TAF6 JPH3 STAT2 RNF13 ARIH1 ZNF142 ADCK5 NAGPA FABP7 ZACN AHCYL2 RBM8A ZCCHC4 MTFR1L MSL2 PACRGL MYNN PPFIA1 IL1RAPL1 VPREB1 RBM39 AVPR1B TACR3 NUFIP2 GOT2 PLA2G2D KCNC2 RPS6KB1 POLDIP3 WDFY2 ASPG RFXAP INIP ZNF573 ARMCX3 MTF2 INKA2 CYP4F8 ZNF426 CLK3 CREG2 ZNF763 CSF1R SPAG9 RAB5C GLDN ACCS BPNT2 ANKZF1 ZNF33B SBF1 PPIB EPM2A MRPL37 KEL ZFP36L2 ASMT ZFPM1 CCKAR NET1 CDK6 ESPL1 ST6GALNAC6 IDNK DERL2 LRRFIP1 RNF44 LLGL2 ARAP1 LARGE2 CDKN2C SRGN LSMEM2 EEF2 KCNQ5 IL27RA FAM43A RUNX2 ZNF614 HOXC8 H1-7 AGT DDX51 ARL8B TMEM185B CIAO1 SOX11 ASB13 PFAS ADAMTS15 MMP24 RAD51AP1 MYO16 FMR1 PRPF39 GCSAM GALR2 SELENOT CCL17 DAZL CUL4A CEP170 ABI2 E2F3 GPC2 EHF LILRB5 BRPF1 RNPS1 MYBL1 BLK ARHGEF16 PLEKHG3 TMPRSS4 PELP1 CCL26 CDK17 TRIM26 ZNF629 MUC5B CD163 THPO PVR MMP11 PWP1 TINAGL1 PAX5 FPR3 SYVN1 CTSC MAPKBP1 FGR SEC24D OSBPL11 TTF1 ADA2 CCL2 ERF CFI POMT2 ADD2 MAP7D1 MDGA2 TRPV1 RSRC2 KLK1 SCUBE3 CHRND STRN4 INS CSH1

Column: 41419_2023_5788_MOESM3_ESM.txt--Unnamed_178
Caption: on five independent GBM expression datasets for all the human TFs [33] (Supplementary Table **S2**)  Supplementary Table S2
Genes (714): MANEAL ZNF324 ZBED4 GABRA1 PLAC8 PLEKHG3 PLCXD3 FRS2 DDX41 BNIP3 RASSF2 PRPF40A MEX3C TTI2 CHRNA4 MEAK7 SALL3 RNF133 EPRS1 RANGAP1 CTRL GH2 ZSCAN32 RBMXL2 ZNF526 BRD1 KRT14 HDGFL3 ZNF257 OR7E24 AARS2 SSTR4 RNF207 TRIM50 ITGBL1 RHBG CHGB PXN GUCY2D ATP2A3 RRP15 AMER2 KCNJ6 CUBN SLC5A1 EPN2 PKNOX1 ZNF462 PIGC PPP1CC CLCA1 LILRA3 REG3A SLC1A7 CC2D1B TRMU RHAG ZNF398 MMP11 ZFHX3 RBPJ ZNF721 DMRTA1 GPSM2 HMGB1 EVX1 TRADD MYCL DNPH1 KCND3 TSNARE1 SARM1 LTC4S ANKS4B ZXDB PTH2 C8orf74 MGST1 NUAK1 ALDOA CYP4B1 NPAS1 TNFSF8 PIK3AP1 ATP7B DMTF1 ALDH3A1 BAX DTX3 ST18 RBAK TPR DDR1 TPSG1 SLC22A7 CTSS RARB MID1IP1 ASIC1 RHD TGIF1 TRIM31 PHOSPHO2 DFFA IL13 TBX4 ART1 ZDHHC22 PPDPF XPO7 CIDEB RIPOR3 PRPSAP1 C1orf94 USP13 HBQ1 TTF1 MTERF2 MAP3K5 CLPP ERAP2 NOP14 PARVG ZNF57 FRMPD1 SMAD4 RANBP6 VDAC3 ZNF467 SLC18A1 TCF3 SLAMF9 RAD54L2 MACF1 NIPSNAP2 TCEAL1 CLPS LHX6 CCDC85B ZC3H18 PRR14 SPATA32 STARD7 MTFR1 ZNF318 TERF2IP C2orf68 SH3GLB1 RHO ZNF441 ALX4 PYY ADCK5 PRKCZ LCP1 FURIN ALKBH5 IL2RB TYW3 SMARCA4 PALB2 CHAD PNN KDM4B EID2 NNMT UNC5CL UPB1 SLC4A8 SIRT7 ZNF713 MYF6 EVC TULP3 HMOX1 MAPK3 ZNF160 FSHB CEACAM1 KHSRP SOCS7 TRAPPC4 EIF4G2 RNF5 MEPE METTL22 TBL2 SLC8A1 SHBG NCKIPSD PRM3 RFESD NRSN2 RUVBL1 SPX PRODH TTN TSHZ1 MAPK4 OR52A1 PAIP1 PTGER4 CALCA PABPN1 ZFP28 RIOK3 MUC3B SHANK3 STEAP3 GPR27 CYP2A13 PIK3CD TRIB1 SECISBP2 CLK1 GFRA2 ZNF593 NPAT MIS12 SNX12 EDEM2 CD4 HSPA6 KRT1 DOK6 OXLD1 PLEKHA1 DYRK1B ACSS3 MAL GAPVD1 RPL28 KLF15 LMTK2 HES7 ZC3H10 PRDM4 SPAG9 NGF RCAN1 MORN4 LEMD3 TBX6 FBRS PRDM11 SCUBE1 SNRNP25 NEU3 FGF6 CD44 NDNF DUX1 ZNF213 C21orf58 NPM2 TNFSF11 DIP2A ARHGEF11 SPDEF PPWD1 PARP12 ZNF44 CLCNKB ZNF776 ACTL6A SRSF6 GNPTG APOBEC2 GIMAP2 CACNA1A ADAMTS17 MTCL3 IL17D SLC26A4 AFF2 SLCO3A1 IGLL1 LELP1 BLID ZNF43 CYP2C9 ROR2 CNR2 ZNF112 RBM15B KRT35 PDE8B RBBP9 ARHGAP33 PKNOX2 PTH LPAR2 MMP14 CNGA1 INSL4 SEMA4G RER1 SEMA6B CDK2 KIF6 UBXN2A SOS2 ARID1A LGI3 AP3M1 GPR6 FUT6 MYD88 TMEM132D SWAP70 XPO1 HNF4A AS3MT NSMAF ZNF473 SPC24 ZNF451 TM4SF20 PRKAR2A FSTL4 SLC27A1 TBC1D10B PPM1E S100A11 PKD1 PDLIM5 HNF1B UBE2L6 RAD52 DUSP19 TUBB1 MYT1L VAT1 MACIR JAK3 DDX18 INHBE ADAT3 TRIM33 GRAP2 LYPD4 H1-1 LMBR1 PYCR3 REV3L STARD3 ZNF304 RBM33 GNAI2 GUSB NTN3 SLIT3 KCNQ3 MKRN2 MYO5C GNA15 MMP16 HOXB1 LAG3 AFM TMEM174 LIG1 MYH3 OPRD1 MUSK ANXA1 MAPK8IP3 PYCARD FANCI ASB7 INTS13 HEG1 SNRPD2 TTC13 KIF21B FBXO2 ZNF596 GRM8 THAP2 TRIM3 PRR15L NMRAL1 CLDN23 GCA C8A MRAP C15orf62 KIR2DL4 AVPR1B ADPRS DBI SPINK5 KREMEN2 ADAM32 LYZL4 PTPN12 NR1I3 NUCB1 ANXA5 ECE1 SLC33A1 LAPTM4B SST NIPAL3 ERLEC1 DNAJC4 HDAC7 STC2 CDX1 TEX13B CEP44 SESTD1 MED13 LCK MIS18A LSAMP AGXT SMURF2 LIX1 RIC8A CIRBP RFX7 EEF2 SASH3 SNRPA ARHGAP32 FGB CLEC2B DBF4 EHF MRPL51 FBL PEAK1 IKZF4 TOE1 CDHR5 CXXC4 CDH7 KLHDC10 SAMD9L CTSG FBXO5 FCGR2A KDM1A SLC26A8 CRHR1 CACNB1 FHDC1 ZNF85 SPINK2 PIAS1 APOC3 PCBP3 TBC1D10C MTBP METTL3 TYRP1 SZT2 NFKBID GZMA ITGA2B ARHGEF10L GNB3 TNFRSF19 TNFAIP8 EOGT PLXNC1 ITGB5 C2orf76 PARVB CTDP1 MAML1 NMNAT2 TSPYL4 ZC3H7A EDNRB INCENP DNAJC22 UBE2H EIF4A1 CAT HSF2 PLIN5 SYPL1 IL32 ORC2 CYTH1 PDK4 CRISPLD2 H1-5 POGLUT3 SSX5 RABGAP1 RBP3 ALKBH2 ZFP36L1 NR2C2AP TRIML2 MUC3A DNAL1 TAF5 TADA1 ZFPM1 CDK13 INPP5E LAP3 PQBP1 NIBAN1 FERMT1 ARSA HACD4 FAM181A BICRA NECAP2 CDH5 AZI2 NOX1 HEATR6 MLLT10 RAB40C PPFIBP1 KAT6B GAS1 ZNF625 MMP20 BCL6 TRIM23 KLF5 SEPSECS USP1 ZNF211 B4GALNT3 ACSF2 ZNF566 CBLN2 CASP1 PPP2R1A SNX2 RHBDF2 MAZ GPRC5D CEP95 MAPK13 SELENOT ERLIN2 TRDMT1 TLR6 CYP20A1 LHB ZNF205 B3GALT6 BRD3 PDHX SMARCD3 SEMA6A ATOH1 AGO2 PLK2 KCNJ5 YAF2 CYP3A43 TOR1B SENP3 KLHL5 MCAT DHX57 ZFAND6 MFN2 INPP1 CD14 HHIPL2 LETMD1 CBFA2T2 CACNA1E ITGB3 DDC ICOS FCER2 INSRR PDXP AHI1 RPL23 POLR1C KDM7A RIOK1 GJD2 MMP3 CHCHD1 GORAB DNM3 TMPRSS6 NSUN6 FEM1A ACVR2B PCGF2 CFAP45 CCDC177 REEP4 NEK6 MAP2K3 CRTAC1 MRE11 CTPS2 NFATC2IP PCDH1 ZNF142 YY1AP1 ANO9 B3GALT2 NUBP2 CBS IL17F CASP7 MARCKSL1 TMPRSS4 PTPN23 ZSCAN18 CCDC66 DLGAP5 TMPRSS2 NIPAL2 FAF2 TNIP1 FUBP1 ZNF443 EIF4ENIF1 SPATA31H1 OCIAD2 ZNF695 WDR3 HLA-E SEMA3D CD180 POLA2 ZDHHC24 ARMCX4 ECHDC2 GCGR PRELP ZFP64 FGF12 NR1I2 PHOX2A SUZ12 MYOT MIB2 RBM26 IGFBP2 LBR ISM1 SOCS4 AGO1 PTMS CREB5 MS4A7 RPL14 TCTN1 NUP153 GBP1 ANXA2 OLA1 SFTPB EPS8L1 FAM78A HMGXB4 POGZ NCOR2 RPA3 RDH14 ELK3 DHX36 CHTOP STXBP1 EXOC6 ADAMTS3 SLC17A4 HBZ TMEM181 NR2F2 LRFN1 SPACDR SUDS3 ZNF606 SPEN SEMA3B ABCA1 CRYBB2 SERPINB13 USP47 MYOZ3 EBNA1BP2 LAMC1 KRT4 SLIT1 FLT4 ZBTB2 PRKD1 TMEFF1 ANKRD24 UBOX5 FUT3 VIPR1 ERH LRFN4 HCAR1 SGPL1 TSPAN5 GTSF1L RCOR2 RAD21 GNAT3 PNPLA2 LRRC4 NUP98
